Paper: PMC7678866
Gene lists read by software from the paper's tables and supplementary files (Rummagene). Names were converted to human gene symbols, whatever the organism studied; row order is not kept.

Column: 41514_2020_51_MOESM6_ESM.xlsx-Effect_of_the_transgene-Unnamed_2
Caption: Table S3_acetylomics
Genes (19): ECI1, TPM1, MYH1, GOT2, ETFA, TTN, ATP5F1A, IDH3A, ACOT13, DLAT, TPI1, IDH2, MYH4, ATP5PD, DLD, HADHA, MDH2, ENO3, PGK1

Column: 41514_2020_51_MOESM6_ESM.xlsx-Effect_of_the_transgene-Unnamed_8
Caption: Table S3_acetylomics
Genes (48): NDUFB4, GJB3, HADH, ATP5F1B, NDUFA10, TMC1, PDHX, COX7A1, ACE, NDUFB9, PRDX3, CAMTA1, ATP5PO, ACO2, NDUFA5, SUCLA2, NDUFS1, PRDX5, DECR1, SERPINA1, IVD, NDUFS7, AMPD1, CKM, PKD1L3, CRAT, ACAA2, ACADL, UQCRB, ATP5PF, LDHA, MYH3, TNNT3, MYL11, HSPD1, SLC25A3, ATP5F1C, MYL6, ECI2, VDAC3, ALDH4A1, GAPDH, HSPA8, ACTN2, DLST, MB, ATP5MG, CS

Column: 41514_2020_51_MOESM6_ESM.xlsx-effect_of_diet-Unnamed_2
Caption: Table S3_acetylomics
Genes (65): ECH1, ATP5MG, MYH10, NDUFA2, MACROD1, HSPE1, HSPD1, HADHB, ATP5PO, ECI1, DHRS4, HADHA, ACOT2, ATP2A3, IDH2, COX5B, MYH8, ATP5PB, NDUFB3, ENO3, CRAT, CS, ACADL, ATP5F1A, TTN, PVALB, ACOT1, GOT2, SUCLG2, ACAT1, ATP5PF, ATP5PD, NDUFB9, ETFB, ACO2, FH, OGDH, UQCRB, HADH, MYH4, ETFA, COQ6, PRDX5, SLC25A4, FABP3, CKM, DECR1, MDH2, GOT1, SLC25A3, ATP5F1E, CCDC102A, PYGB, ATP5F1B, ACADM, CPT2, BCAT2, PKM, ACAA2, SOD2, SDHA, MYH1, NDUFS1, NIT2, UQCRC2

Column: 41514_2020_51_MOESM6_ESM.xlsx-effect_of_diet-Unnamed_8
Caption: Table S3_acetylomics
Genes (51): AMACR, PDPR, TNNT3, VEZF1, ALDH4A1, NDUFB4, ECI2, NME1-NME2, TUFM, ACTN2, NDUFS7, ALB, COQ9, NDUFA9, COX7A1, HIBCH, PDHB, MT-ATP8, DLD, HSPA9, PDHA1, SUCLA2, NDUFAB1, PRDX3, SLC25A5, RPS3A, EIF5A, PTGR3, ETHE1, AK3, ACTN3, ALDOA, IDH3A, IVD, ACOT13, MCU, BECN1, NDUFA5, NDUFS6, STOML2, NQO1, UQCRH, TPM1, NADK2, ATP5MF, CYCS, MYL11, MCUR1, COX4I1, MYH3, DLST
